Paper: PMC5992730
Source: Rummagene, which extracts columns of genes from supplementary tables. Genes are given as human symbols even where the study used another organism, and not in the table's order.

Column: 13075_2018_1582_MOESM1_ESM.docx-0-Gene
Caption: of cell vitality and toxicity procedures are described in detail in the Additional file **1**  Figure S1. Effect of osteogenic differentiation on both Ct-BdCs and AS-BdCs. Figure S2. Correlation of IL-17 levels in AS patients with ESR, CRP, and BASDAI levels. Figure S3. Correlation of IL-17 levels in RA patients with ESR and CRP levels. Figure S4. Secukinumab inhibits AS serum-induced phosphorylation status of JAK2/STAT3 in Ct-BdCs. Figure S5. Secukinumab suppresses IL-17A dose-dependent ALP activation in Ct-BdCs. Figure S6. Effect of JAK2 inhibitor (AG490) treatment on viability and toxicity of both Ct- and AS-BdCs. Table S1. Primer Sequences for qPCR. Table S2. Primary antibodies used in Immunoblotting (IB), Immunostaining (IF), and Immunohistochemistry (IHC). (DOCX 826 kb)
Genes (5): BMP2 COL1A1 COL1A2 JAK2 STAT3
